Paper: PMC7758483
Source: Rummagene, which extracts columns of genes from supplementary tables. Genes are given as human symbols even where the study used another organism, and not in the table's order.

Column: table1.xlsx-targetSymbol-Unnamed_3
Caption: Click here for additional data file
Genes (99): ACACA, ACHE, ADRA1A, AHR, AHSA1, AKR1B1, ALOX5, APP, AR, BCL2, BIRC5, CASP3, CASP7, CASP8, CASP9, CAV1, CCNB1, CCND1, CD44, CHEK1, CHEK2, CHRM1, CHRM3, COL3A1, CRP, CTSD, CYP1A1, CYP1B1, CYP3A4, DCAF5, DIO1, DUOX2, EGFR, EIF6, ELK1, ERBB2, ERBB3, ESR1, ESR2, F7, FOS, GABRA1, GSK3B, GSTM1, GSTM2, GSTP1, HIF1A, HK2, HPSE, HSF1, HSPB1, HTR3A, ICAM1, IER3IP1, IGF2, IGFBP3, IL6, IRF1, MCL1, MDM2, MGAM, MYC, NCOA1, NCOA2, NFE2L2, NFKBIA, NOS3, NPEPPS, NQO1, NR1I3, NR3C1, NR3C2, NUF2, PARP1, PCNA, PGR, PLAU, PON1, POR, PPARG, PRKCA, PRSS1, PSMD3, PTGER3, PTGS1, RAF1, RASA1, RASSF1, RB1, RELA, RUNX1T1, RUNX2, RXRB, SELE, SLC2A4, TP63, TYR, VCAM1, VEGFA

Column: table2.xlsx-GeneCards-SearchResults_uc-Supplementary_Table_2_The_detailed_information_of_UC-related_human_targets
Caption: Click here for additional data file
Genes (1654): AAMP, ABCB1, ABCB4, ABCB8, ABCC1, ABCC2, ABCG2, ABL1, ACADS, ACAP1, ACAT2, ACE, ACHE, ACP1, ACSL6, ACSM3, ACTA2, ACTR3B, ADA, ADAD1, ADAM10, ADAM15, ADAM17, ADCY10, ADCY3, ADCY7, ADCYAP1, ADIPOQ, ADORA2A, ADORA3, ADRA2A, AFP, AGER, AGFG1, AGO2, AGR2, AGT, AHR, AICDA, AIF1, AIRE, AKR1B1, AKT1, ALB, ALDH1A1, ALDH2, ALDOB, ALG3, ALOX12, ALOX15, ALOX5, ALPI, ALPP, AMACR, AMBP, AMIGO3, ANG, ANGPT1, ANGPT2, ANKH, ANKRD55, ANPEP, ANTXR2, ANXA1, ANXA5, ANXA7, AOC1, AP3B1, APAF1, APBA1, APC, APEH, APEX1, APLN, APOA1, APOA4, APOB, APOE, APOH, AQP4, AQP7, AQP8, AQP9, AREG, ARFGAP1, ARFRP1, ARHGAP30, ARHGAP45, ARHGEF6, ARPC2, ARRB1, ARRB2, ASPH, ATF2, ATF4, ATF6, ATF6B, ATG16L1, ATG7, ATM, ATP12A, ATP4A, ATP6V0A1, ATP6V1G2, ATXN2L, AURKA, AXIN1, AXIN2, AZU1, B2M, B3GALT4, BACH2, BAHD1, BAK1, BANK1, BAX, BBC3, BCL10, BCL2, BCL2L1, BCL2L15, BCL3, BDKRB1, BDKRB2, BGLAP, BIN1, BIRC2, BIRC3, BIRC5, BLACAT1, BLK, BLTP1, BLVRB, BLZF1, BMP6, BMP7, BORCS8-MEF2B, BPI, BRAF, BRCA1, BRCA2, BRD2, BRD7, BRINP3, BRIP1, BSN, BTNL2, BUB1, BUB1B, C10orf143, C19orf33, C1GALT1, C1GALT1C1, C1S, C2, C3, C4A, C4B, CA1, CA2, CACNA1G, CACNA2D1, CADM2, CALCA, CALHM6, CALM3, CALR, CAMK2G, CAMP, CARD11, CARD16, CARD8, CARD9, CARMIL2, CASP1, CASP10, CASP14, CASP3, CASP4, CASP8, CASP9, CASR, CAT, CAV1, CAV2, CAV3, CAVIN1, CAVIN3, CBL, CCDC116, CCDC88B, CCHCR1, CCK, CCKBR, CCL11, CCL13, CCL16, CCL17, CCL19, CCL2, CCL20, CCL21, CCL22, CCL24, CCL25, CCL26, CCL3, CCL4, CCL5, CCL7, CCL8, CCN1, CCN2, CCN4, CCNA2, CCNB1, CCND1, CCND2, CCNY, CCR1, CCR2, CCR3, CCR4, CCR5, CCR6, CCR7, CCR9, CCT5, CD14, CD160, CD163, CD1A, CD1D, CD2, CD207, CD209, CD226, CD24, CD244, CD248, CD27, CD274, CD28, CD300LF, CD34, CD36, CD3D, CD3G, CD4, CD40, CD40LG, CD44, CD46, CD5, CD55, CD59, CD6, CD63, CD69, CD79A, CD80, CD81, CD83, CD86, CDC42, CDH1, CDH3, CDK1, CDK2, CDK4, CDKAL1, CDKN1A, CDKN1B, CDKN2A, CDX1, CDX2, CEACAM1, CEACAM3, CEACAM5, CEACAM6, CEACAM7, CEBPB, CEP250, CEP43, CEP72, CFB, CFH, CFHR1, CFHR3, CFHR5, CFI, CFL1, CFLAR, CFTR, CGN, CHAT, CHEK1, CHEK2, CHGA, CHGB, CHI3L1, CHMP5, CHP1, CHRNA5, CHUK, CIBAR2, CIDEB, CIITA, CIRBP, CISD1, CITED2, CLDN1, CLDN18, CLDN2, CLDN3, CLDN4, CLDN5, CLDN7, CLDN8, CLEC16A, CLEC7A, CLIC1, CLSTN2, CLU, CMA1, CNR1, CNTF, CNTNAP2, COG6, COL13A1, COL14A1, COL17A1, COL1A1, COL7A1, COX5A, CP, CPEB4, CPOX, CPXM2, CREM, CRH, CRHR1, CRHR2, CRIPTO, CRP, CRTC1, CRTC3, CSE1L, CSF1, CSF2, CSF2RA, CSF3, CSN1S1, CSNK1A1L, CSNK2B, CTDSP1, CTDSPL, CTIF, CTLA4, CTNNA1, CTNNB1, CTSB, CTSD, CTSE, CTSG, CTSW, CUEDC2, CUX1, CX3CL1, CX3CR1, CXCL1, CXCL10, CXCL11, CXCL12, CXCL13, CXCL2, CXCL3, CXCL5, CXCL6, CXCL8, CXCL9, CXCR1, CXCR2, CXCR3, CXCR4, CXCR5, CYBA, CYBB, CYBC1, CYC1, CYCS, CYLD, CYP1A1, CYP1A2, CYP21A2, CYP24A1, CYP27B1, CYP2A6, CYP2C19, CYP2C9, CYP2D6, CYP2E1, CYP2J2, CYP3A4, CYP3A5, CYP4F3, CYSLTR1, CYTH1, DAB2, DAG1, DAP, DAPK1, DAXX, DBH, DCC, DCLRE1B, DDAH2, DDC, DDIT3, DDIT4, DDR1, DDX39B, DDX53, DEFA1, DEFA3, DEFA5, DEFA6, DEFB1, DEFB103B, DEFB104A, DEFB4A, DENND1B, DES, DLAT, DLC1, DLD, DLG5, DMBT1, DNAH8, DNMT1, DNMT3B, DOCK8, DOK3, DPEP1, DPP4, DPYD, DRD2, DSC1, DSC2, DSC3, DSG1, DSG2, DSP, DST, DUOX2, DUOXA2, DUSP16, E2F1, E2F4, EBI3, ECM1, EDN1, EDN2, EDN3, EDNRA, EDNRB, EED, EGF, EGFL8, EGFR, EGR1, EGR2, EIF2S1, EIF3C, ELANE, ELF3, ENG, ENGASE, ENO1, ENO2, ENPP7, ENTPD1, ENTR1, EP300, EPCAM, EPHA3, EPHB2, EPHX1, EPHX2, EPN3, EPO, EPX, ERAP1, ERAP2, ERBB2, ERBB3, ERCC1, EREG, ERGIC1, ESR1, ESR2, ETS1, ETS2, EXO1, EXOC3, EYA4, EZH2, EZR, F11R, F13A1, F2, F2R, F2RL1, F2RL3, F3, F5, FAAH, FABP2, FADD, FADS2, FAF1, FAP, FAS, FASLG, FASN, FBLIM1, FBXW11, FBXW7, FCAR, FCGR1A, FCGR2A, FCGR2B, FCGR2C, FCGR3A, FCGR3B, FCGRT, FCRLA, FEN1, FERMT1, FERMT3, FGF10, FGF2, FGF23, FGF7, FGFR2, FGFR3, FHIT, FIBP, FIP1L1, FKBP15, FKBP5, FKBPL, FLCN, FLG, FLI1, FLOT1, FLT1, FLT4, FN1, FNBP1, FOS, FOSL2, FOXE1, FOXO1, FOXO3, FOXP2, FOXP3, FPGS, FPR1, FRG2C, FTCD, FURIN, FUT2, FUT3, FYN, FZD10, FZD8, G6PC1, G6PC3, G6PD, GABPA, GADD45A, GAL, GALC, GALNT12, GAPDH, GART, GAS7, GAST, GATA3, GATD3, GC, GCG, GCKR, GDF15, GDNF, GGT1, GHRL, GHSR, GJA1, GJB6, GLI1, GLI3, GLP2R, GMPPB, GNA12, GNAS, GNB3, GOLM1, GOT1, GP2, GPANK1, GPBAR1, GPD2, GPR12, GPR18, GPR35, GPR55, GPR65, GPSM3, GPT, GPX1, GPX2, GPX4, GREM1, GRP, GSDMA, GSDMB, GSK3B, GSR, GSTM1, GSTP1, GSTT1, GTF2E2, GTF2H4, GUCA2A, GUCA2B, GUCY2C, GUSB, GZMA, GZMB, GZMM, H2AX, HADH, HAMP, HAVCR2, HBEGF, HCRTR1, HDAC7, HDAC9, HDGF, HECTD4, HERC2, HGF, HHIP, HIF1A, HLA-A, HLA-B, HLA-C, HLA-DMA, HLA-DMB, HLA-DOA, HLA-DOB, HLA-DPA1, HLA-DPB1, HLA-DQA1, HLA-DQA2, HLA-DQB1, HLA-DQB2, HLA-DRA, HLA-DRB1, HLA-DRB3, HLA-DRB5, HLA-E, HLA-G, HLTF, HMGA1, HMGB1, HMGB2, HMOX1, HNF4A, HNMT, HOGA1, HORMAD2, HOXA13, HOXB7, HP, HPGD, HPRT1, HPS1, HPS3, HPS4, HPSE, HRAS, HRH1, HSD11B1, HSD11B2, HSD17B10, HSD17B8, HSF2, HSP90AA1, HSP90B1, HSPA1A, HSPA1B, HSPA1L, HSPA2, HSPA4, HSPA5, HSPA6, HSPA8, HSPD1, HTR3A, HTR3E, HTR4, HTRA1, IBSP, ICAM1, ICAM2, ICAM3, ICOS, ICOSLG, IDH1, IDO1, IER3, IFIH1, IFITM1, IFITM3, IFNA1, IFNA2, IFNAR1, IFNAR2, IFNB1, IFNG, IFNGR1, IFNGR2, IGF1, IGF1R, IGF2, IGFBP3, IGFBP7, IGSF6, IKBKB, IKBKG, IKZF1, IKZF3, IKZF4, IL10, IL10RA, IL10RB, IL11, IL12A, IL12B, IL12RB1, IL12RB2, IL13, IL13RA1, IL13RA2, IL15, IL15RA, IL16, IL17A, IL17C, IL17F, IL17RA, IL17RD, IL17REL, IL18, IL18BP, IL18R1, IL18RAP, IL19, IL1A, IL1B, IL1R1, IL1R2, IL1RAP, IL1RAPL2, IL1RN, IL2, IL20, IL21, IL21R, IL22, IL22RA2, IL23A, IL23R, IL24, IL25, IL26, IL27, IL2RA, IL2RB, IL3, IL32, IL33, IL33R, IL34, IL36A, IL36B, IL36R, IL37, IL38, IL4, IL4R, IL5, IL6, IL6R, IL6ST, IL7, IL7R, IL9, IL9R, INAFM1, INAVA, INPP5E, INS, INSL4, INSL5, INSL6, INTS11, IP6K1, IP6K2, IQANK1, IRF1, IRF4, IRF5, IRF8, IRGM, ITGA2, ITGA4, ITGA5, ITGAE, ITGAL, ITGAM, ITGAX, ITGB1, ITGB2, ITGB4, ITGB7, ITIH4, ITLN1, ITPA, ITPKA, JAK2, JAZF1, JRKL, JUN, JUP, KAT6B, KCNE3, KCNN1, KCNQ1, KCP, KDR, KHDRBS1, KHDRBS3, KIF21B, KIFC1, KIR2DL2, KIR2DL3, KIR2DS2, KIR3DL1, KIT, KLF4, KLF5, KLF6, KLKB1, KLRC4, KLRK1, KNG1, KPNA7, KRAS, KRT1, KRT17, KRT18, KRT19, KRT20, KRT7, KRT8, KRT9, KSR1, LACC1, LACTB, LALBA, LAMB1, LAMC2, LAMP1, LAMP2, LBP, LBR, LCN2, LDHA, LEF1, LEP, LEPR, LGALS1, LGALS2, LGALS3, LGALS4, LGALS9, LGR5, LIF, LIFR, LILRB4, LIME1, LIN54, LITAF, LMAN1, LMNA, LNPEP, LOX, LPL, LPXN, LRBA, LRG1, LRP5, LRP6, LRRC3C, LRRK2, LSM2, LSP1, LST1, LTA, LTB, LTBR, LTF, LYRM4, LYST, LYZ, MACF1, MAD2L1, MADCAM1, MAFK, MAGI1, MAGI2, MAGI3, MAML2, MANBA, MAP2K1, MAP2K2, MAP3K7, MAP3K8, MAPK1, MAPK10, MAPK14, MAPK3, MAPK8, MAPK9, MAPKAPK2, MARCKS, MARVELD2, MASP2, MB, MBL2, MCC, MCCD1, MCL1, MCM2, MDC1, MDH2, MDK, MDM2, MEFV, MEP1A, MET, METTL9, MFGE8, MFSD2A, MGAM, MGAT5, MGMT, MICA, MICB, MIF, MKI67, MLH1, MLH3, MLKL, MLN, MLNR, MLX, MLXIPL, MME, MMEL1, MMP1, MMP10, MMP11, MMP12, MMP13, MMP14, MMP19, MMP2, MMP3, MMP7, MMP8, MMP9, MPIG6B, MPO, MRAP, MRC1, MSH2, MSH3, MSH5, MSH6, MSLN, MST1, MST1R, MSTO1, MT-CO1, MT-ND4, MTA1, MTHFD1, MTHFR, MTMR3, MTOR, MTR, MTRR, MUC1, MUC12, MUC13, MUC15, MUC16, MUC17, MUC19, MUC2, MUC20, MUC21, MUC3A, MUC3B, MUC4, MUC5AC, MUC5B, MUC6, MUC7, MUCL1, MUTYH, MVK, MXI1, MYB, MYC, MYD88, MYDGF, MYO9B, NACA, NAGLU, NAT1, NAT2, NBN, NCAM1, NCF1, NCF2, NCF4, NCKIPSD, NDFIP1, NDUFA13, NDUFAF1, NEK6, NELFE, NEU1, NF1, NFATC1, NFATC2, NFE2L2, NFKB1, NFKBIA, NFKBIL1, NFKBIZ, NGF, NGFR, NKD1, NKX2-3, NKX3-1, NLRC4, NLRP1, NLRP12, NLRP3, NLRP7, NMB, NME1, NOD1, NOD2, NOG, NOS1, NOS2, NOS3, NOTCH1, NOTCH4, NOX1, NPHP1, NPL, NPSR1, NQO1, NR1H2, NR1H4, NR1I2, NR3C1, NR3C2, NR4A1, NR5A2, NRAS, NRIP1, NT5E, NTAN1, NTF3, NTN1, NTRK1, NTS, NTSR1, NUCKS1, NUDT15, NUP210, NUPR1, NUSAP1, NXPE1, NXPE4, OCLN, OCTN3, ODC1, OGG1, OLIG3, OPRM1, ORMDL3, OSCAR, OSM, OSMR, OTUD3, OVGP1, P2RX3, P4HA2, PADI4, PAK1, PARD3, PARK7, PARP1, PAX3, PBX2, PCNA, PDCD1, PDCD4, PDE4A, PDGFA, PDGFB, PDGFRA, PDGFRB, PDGFRL, PDLIM4, PDZK1, PECAM1, PER3, PF4, PFKFB3, PFKFB4, PFKM, PHB1, PHLPP1, PHLPP2, PHOX2B, PHTF1, PI3, PIGR, PIK3CA, PIK3R1, PIM3, PITX1, PKM, PLA2G2A, PLA2G2E, PLA2G4A, PLA2G7, PLAA, PLAU, PLAUR, PLCE1, PLCG2, PLCH2, PLCL1, PLG, PLTP, PMM2, PMPCA, PMS1, PMS2, PNKD, PNMT, POLD1, POLE, POMC, PON1, POPDC1, POU2AF3, POU5F1, POU5F1B, PPARA, PPARD, PPARG, PPBP, PPP1R14A, PPP2R1B, PPP5C, PPT2, PRAC2, PRDM1, PRDX1, PRDX4, PRF1, PRG2, PRKAA1, PRKCB, PRKCD, PRKCQ, PRKN, PROC, PROCR, PROM1, PROS1, PROX2, PRPF8, PRRC2A, PRRT1, PRRT2, PRSS1, PRSS8, PRTN3, PRXL2B, PSD, PSG2, PSMB10, PSMB8, PSMB9, PSMC3IP, PSMD4, PSMG1, PSORS1C1, PSTPIP1, PTEN, PTGDR2, PTGDS, PTGER2, PTGER3, PTGER4, PTGES, PTGIR, PTGS1, PTGS2, PTH, PTK2, PTPN11, PTPN12, PTPN2, PTPN22, PTPRC, PTPRJ, PTPRO, PTPRS, PTX3, PUS10, PUSL1, PXN, PYY, RAC1, RAD54B, RAF1, RAPGEF3, RARB, RARG, RARRES2, RASGRP1, RASSF5, RAVER2, RB1, RBP3, RBP4, RBPJ, RC3H1, RCL1, RDX, REG1A, REG3A, REG4, REL, RELA, RET, RETN, RETNLB, REV3L, RFTN2, RFX5, RFXANK, RFXAP, RGS14, RHO, RHOA, RHOB, RHOH, RIGI, RING1, RIPK1, RIPK2, RIPK3, RIT1, RMI2, RNASE3, RNF128, RNF186, RNF43, RNF5, RO60, RORC, RPS6KA4, RPS6KB1, RRM2B, RSPO1, RTEL1, RUNX1, RUNX3, RXRB, S100A1, S100A12, S100A4, S100A8, S100A9, S100B, S100Z, S1PR1, SAA4, SAG, SAPCD1, SATB2, SBNO2, SCD, SCG2, SCG5, SCNN1B, SCNN1G, SCYL1, SDC1, SDHA, SEC16A, SECTM1, SELE, SELL, SELP, SEMA6D, SEPSECS, SERINC3, SERPINA1, SERPINA12, SERPINA4, SERPINB1, SERPINC1, SERPINE1, SERPINF1, SERPINF2, SERPINH1, SESN2, SETDB1, SFMBT1, SFRP2, SFTPD, SGF29, SGK1, SH2D1A, SHC1, SI, SIAE, SIGIRR, SIK2, SIL1, SIRT1, SKAP2, SKI, SKIC2, SLAMF1, SLC11A1, SLC11A2, SLC15A1, SLC16A1, SLC17A5, SLC18A3, SLC19A1, SLC22A2, SLC22A23, SLC22A4, SLC22A5, SLC26A3, SLC26A6, SLC2A1, SLC2A4RG, SLC30A6, SLC39A11, SLC3A2, SLC44A4, SLC6A14, SLC6A4, SLC7A10, SLC9A3, SLC9A8, SLIT2, SMAD2, SMAD3, SMAD4, SMAD7, SMARCB1, SMOX, SMPD1, SMURF1, SNAI1, SNAPC4, SNCA, SNX20, SOCS1, SOCS3, SOD1, SOD2, SOX10, SOX5, SP1, SP100, SP140, SPHK1, SPI1, SPIB, SPINK1, SPP1, SRC, SRP54, SRSF6, SST, ST14, STAT1, STAT3, STAT4, STAT5A, STAT5B, STAT6, STC1, STING1, STK11, STK39, STMN3, STX2, SUFU, SULT1A1, SULT1A2, SULT1A3, SULT2A1, SUN2, SYNE1, SYNGR1, SYP, TAC1, TAC4, TACR1, TACR2, TAGLN, TAP1, TAP2, TAPBP, TARDBP, TBX21, TBXAS1, TBXT, TCF4, TCF7, TCF7L2, TCN1, TCN2, TEC, TEK, TENM3, TEP1, TERF2, TERF2IP, TERT, TET2, TF, TFAP2A, TFDP1, TFF1, TFF2, TFF3, TFPI, TFRC, TGFA, TGFB1, TGFB2, TGFBR1, TGFBR2, TH, THADA, THBD, THBS1, TIAL1, TIAM1, TICAM1, TIMP1, TIMP2, TIMP3, TINCR, TJP1, TLR1, TLR2, TLR3, TLR4, TLR5, TLR6, TLR7, TLR8, TLR9, TM9SF4, TMBIM1, TMEFF2, TMEM238L, TMEM50B, TMPO, TMPRSS6, TMSB4X, TNC, TNF, TNFAIP3, TNFAIP6, TNFRSF10B, TNFRSF10C, TNFRSF10D, TNFRSF11B, TNFRSF14, TNFRSF18, TNFRSF1A, TNFRSF1B, TNFRSF25, TNFRSF4, TNFRSF6B, TNFRSF8, TNFRSF9, TNFSF10, TNFSF11, TNFSF12, TNFSF13B, TNFSF14, TNFSF15, TNFSF18, TNFSF4, TNFSF8, TNIP1, TNK2, TNNI2, TNPO1, TNPO3, TOLLIP, TOP1, TP53, TP73, TPH1, TPI1, TPM1, TPMT, TPPP, TRA, TRAF1, TRAF2, TRAF3IP2, TRAF6, TRAP1, TRB, TRD, TREM1, TREX1, TRG, TRIB1, TRIM21, TRIM31, TRIM39, TRPV1, TRPV4, TSLIG3A, TSLIG3B, TSLP, TSPAN14, TSPAN33, TST, TTBK2, TTC7A, TTYH3, TUG1, TUSC3, TXK, TXN, TXNIP, TYK2, TYMP, TYMS, TYR, TYRP1, UBA7, UBAC2, UBASH3B, UBC, UBE2L3, UBE4A, UCN, UCN2, UGT1A1, UHRF1, UMPS, UQCRQ, USF1, USP12, USP4, USP50, UTS2, VARS2, VCAM1, VCL, VDAC1, VDR, VEGFA, VEGFC, VEGFD, VIM, VIP, VNN1, VPS52, VWF, WAS, WASHC4, WASHC5, WASL, WDR46, WNT1, WNT2, WNT4, WNT5A, WNT6, WRN, WT1, XBP1, XDH, XIAP, XRCC1, YAP1, YDJC, ZAP70, ZBTB46, ZEB1, ZEB2, ZFP90, ZGPAT, ZMIZ1, ZNF148, ZNF300, ZNF354A, ZNF365, ZNF831, ZPBP2

Column: table4.xlsx-net_default_node-Supplementary_Table_4_The_topological_parameters_of_Components-targets-Pathways_network
Caption: Click here for additional data file
Genes (63): ACHE, AHR, AKR1B1, ALOX5, BCL2, BIRC5, CASP3, CASP8, CASP9, CAV1, CCNB1, CCND1, CD44, CHEK1, CHEK2, CRP, CTSD, CYP1A1, CYP3A4, DUOX2, EGFR, ERBB2, ERBB3, ESR1, ESR2, FOS, GSK3B, GSTM1, GSTP1, HIF1A, HPSE, HTR3A, ICAM1, IGF2, IGFBP3, IL6, IRF1, MCL1, MDM2, MGAM, MYC, NFE2L2, NFKBIA, NOS3, NQO1, NR3C1, NR3C2, PARP1, PCNA, PLAU, PON1, PPARG, PRSS1, PTGER3, PTGS1, RAF1, RB1, RELA, RXRB, SELE, TYR, VCAM1, VEGFA

Column: fphar-11-603476.nxml--Name
Caption: The C-T network contained 91 nodes (22 components, **6**)  The topological parameters of UC targets of Kushen from the String database (Top 10 in degrees)VEGFACASP3IL6EGFRESR1MYCCCND1ERBB2FOSMDM2
Genes (10): CASP3, CCND1, EGFR, ERBB2, ESR1, FOS, IL6, MDM2, MYC, VEGFA

Column: table3.xlsx-data-Unnamed_1
Caption: Click here for additional data file
Genes (449): ABCA1, ABCB11, ABCB4, ABCC2, ABCC8, ABCG5, ABCG8, ABL1, ACKR1, ACSF3, ACTG2, ADA, ADA2, ADAMTS13, ADAMTSL1, AGA, AIRE, AK2, AKR1D1, ALAD, ALDOB, ALG3, ALPL, ANG, ANTXR2, AP1S1, APC, AQP2, ARX, ATM, ATP1A2, ATP8B1, ATXN2, AVP, AVPR2, B2M, BAZ1B, BCL10, BCL2, BCL6, BCR, BIRC3, BLM, BLNK, BMPR1A, BRCA1, BRCA2, BTD, BTK, BTNL2, C4A, CACNA1A, CASR, CAV1, CCL2, CCN2, CCND1, CCNF, CCR1, CCR6, CD19, CD27, CD36, CD3D, CD40, CD40LG, CD79A, CD79B, CD81, CDKN1A, CDKN1B, CDKN2B, CDKN2C, CEL, CFTR, CHCHD10, CHD7, CHEK2, CHMP2B, CHRM3, CISH, CLDN16, CLIP2, COL1A1, COL2A1, CPA1, CPOX, CPT1A, CR1, CR2, CSF3, CTLA4, CTNNB1, CTRC, CXCL8, CXCL9, CYBA, CYBB, CYP21A2, CYP27A1, CYP7B1, DAO, DCLRE1C, DCTN1, DDB2, DDC, DDIT3, DES, DGAT1, DHFR, DHPS, DIS3L2, DMTN, DNASE1L3, DNMT3B, DST, DUOX2, DUOXA2, DYNC2H1, DYNC2I1, DYNC2I2, ECE1, EDA, EDN3, EDNRB, ELANE, ELN, ELP1, EPCAM, EPHA4, EPOR, ERAP1, ERBB4, ERCC2, ERCC3, ERCC4, ERCC5, EWSR1, F5, FAN1, FAS, FBP1, FCGR2A, FCGR2B, FERMT1, FGF10, FGFR2, FGFR3, FIG4, FLNA, FOXP1, FOXP3, FSHR, FUS, FUT9, G6PD, GAA, GALT, GBA1, GDNF, GHSR, GLA, GLE1, GNA11, GNS, GPC3, GPR35, GTF2I, GTF2IRD1, GUCY2C, GYPA, GYPB, GYPC, HBA1, HBA2, HBB, HESX1, HGSNAT, HLA-B, HLA-DPB1, HLA-DRB1, HMBS, HMGCL, HMOX1, HNF1A, HNF4A, HNRNPA1, HP, HPS1, HSD3B7, HTR1A, ICAM1, ICOS, IDS, IFNG, IFT80, IGH, IGLL1, IKZF1, IL10, IL12A, IL12B, IL12RB1, IL18, IL1B, IL23R, IL2RG, IL36RN, IL6, IL7R, INSR, IRF5, IRF8, ITGA6, ITGB4, IYD, JAK2, JAK3, KCNJ1, KCNJ11, KIT, KLRC4, KRAS, LACC1, LBR, LCK, LCT, LHX3, LHX4, LIG4, LIMK1, LIPA, LPIN1, LPIN2, LRP5, LRRC8A, LYST, MALT1, MATR3, MCM6, MEFV, MEN1, MGME1, MIF, MLH1, MLH3, MLX, MLYCD, MMEL1, MMUT, MNX1, MPI, MPL, MPV17, MSH2, MSH6, MST1, MT-CO1, MT-CO2, MT-CO3, MT-ND1, MT-ND4, MT-ND5, MT-ND6, MVK, MYC, MYD88, MYH11, MYH3, NAGLU, NBN, NCF1, NCF2, NCF4, NCR3, NEFH, NEK1, NEUROG3, NGLY1, NKX2-5, NLRC4, NLRP12, NLRP3, NME1, NOD2, NOS2, NOTCH3, NPHS1, NR3C2, NRTN, OPLAH, OPTN, PAX8, PCSK1, PFN1, PHKB, PIGA, PIGT, PIK3CA, PIK3R1, PMM2, PMS1, PMS2, POLG, PON1, PON2, PON3, PORCN, POU1F1, POU2AF1, POU6F2, PPARGC1A, PPOX, PRKCSH, PRNP, PROCR, PROP1, PRPH, PRSS1, PRSS2, PRTN3, PSTPIP1, PTPN22, PTPN3, PTPRC, RAB27A, RAG1, RAG2, RECQL4, REST, RET, RFC2, RFX6, RUNX1, RYR1, SAA1, SAR1B, SCARB2, SCN11A, SCN9A, SCNN1A, SCNN1B, SCNN1G, SDHB, SDHC, SDHD, SEC63, SELE, SELP, SEMA3C, SEMA3D, SERPING1, SGSH, SI, SKIC2, SKIC3, SLC11A1, SLC12A1, SLC12A3, SLC19A2, SLC19A3, SLC25A26, SLC26A2, SLC26A3, SLC26A4, SLC29A3, SLC2A2, SLC39A4, SLC40A1, SLC46A1, SLC4A1, SLC5A1, SLC5A5, SLC7A7, SLC9A3, SLCO1B1, SLCO1B3, SMAD4, SOD1, SOX10, SPIB, SPINK1, SPINT2, SQSTM1, STAT1, STAT3, STAT4, STING1, STK11, STX11, SUGCT, TAF15, TARDBP, TBK1, TBL2, TCF3, TCF4, TCN2, TCTN2, TET2, TG, TGFB1, TGFBR2, THBS1, THRA, THRB, TIRAP, TLR2, TLR4, TLR9, TMPRSS15, TNF, TNFRSF13B, TNFRSF13C, TNFRSF1A, TNFSF15, TNPO3, TP63, TPO, TREH, TREM2, TREX1, TRIP11, TRMU, TSC1, TSC2, TSHB, TSHR, TTR, TYMP, UBAC2, UBQLN2, UCP2, UNC13A, UNC13D, USP8, VAPB, VCAM1, VCP, VPS13A, WAS, WDR35, WIPF1, WT1, XIAP, XPA, XPC, ZAP70, ZEB2
